Source: Rummagene, which extracts columns of genes from supplementary tables. Genes are given as human symbols even where the study used another organism, and not in the table's order.

Genes (58): PLEKHA7 PTPRJ GAB2 SOS2 LTBP2 PCSK5 BABAM2 ARHGAP20 LPP TNS1 CDH11 COL24A1 CLIC5 AFAP1 BCAS3 ARHGEF12 CAPZA1 THSD7A PARD3B PRXL2A BBS9 ANTXR1 GAS7 SCAMP1 ANKH RARB KALRN MECOM COL8A2 ZNF516 POU6F2 PRKAG2 LRRC37A2 LMO7 PDE7B PNPLA2 TMCO1 TSPAN18 KLF5 ANAPC1 COL4A1 FMNL2 ETS1 ADAMTS6 THADA SYN3 RSPO1 TBC1D8 LTBP1 DAAM2 FANCA IL34 RELN TMEM181 PTPRR LOC101929614 FNDC3B GLIS3
Column: NIHMS1685415-supplement-Suppl_material_UKBB_coffee.docx-8-Unnamed_3
Caption: assess whether genetic loci linked to coffee consumption27 were associated with IOP using MR (**Appendix**)

Paper: PMC8154631
